Paper: PMC11148562
Gene lists read by software from the paper's tables and supplementary files (Rummagene). Names were converted to human gene symbols, whatever the organism studied; row order is not kept.

Column: mmc1.pdf-0-Gene; mmc3.pdf-35-Gene
Genes (38): ABCC9 ACTN2 APC BRCA1 BRCA2 BUB1B CSRP3 DES DSG2 DSP EYA4 FIG4 FLCN FUS LDLR MLH1 MLH3 MSH2 MSH6 MYBPC3 MYH6 MYH7 NEXN OPTN PALB2 PKP2 PPM1D PRKAG2 RBM20 RYR2 SCN5A SDHA SETX TGFBR2 TNNI3 TNNT2 TTN VCL

Column: mmc1.pdf-1-KCNJ11; mmc3.pdf-36-KCNJ11
Genes (16): AIPL1 BRCA2 CRB1 DHDDS KLHL7 NR2E3 NRL PDE6B PROM1 PRPF8 PRPH2 RHO RLBP1 RP1 RPE65 SEMA4A
